Paper: PMC12868152
Source: Rummagene, which extracts columns of genes from supplementary tables. Genes are given as human symbols even where the study used another organism, and not in the table's order.

Column: fphar-17-1702672.nxml-TABLE_2-Sample_no_1
Genes (9): RPS17, RPS13, RPS15, RPS19, RPS21, RPS20, RPS23, RPS16, RPS18
